Paper: PMC11752633
Source: Rummagene, which extracts columns of genes from supplementary tables. Genes are given as human symbols even where the study used another organism, and not in the table's order.

Column: 13018_2025_5514_MOESM1_ESM.docx-0-Gene
Genes (5): ADAMTS5, EGLN1, GAPDH, MMP13, VEGFA
